Paper: PMC10838290 (part 2 of 5)
Source: Rummagene, which extracts columns of genes from supplementary tables. Genes are given as human symbols even where the study used another organism, and not in the table's order.

Column: 41467_2024_45308_MOESM5_ESM.xlsx-shANKRD1_UP-Gene_Symbol; 41467_2024_45308_MOESM13_ESM.xlsx-4a-Unnamed_5
Genes (477): AASDHPPT, ABCA6, ABCE1, ABL1, ABRACL, ACADM, ACOT13, ADAM8, ADSS2, AGAP4, AGMAT, AGO3, ALG5, ALYREF, ANKRD17, APIP, ARHGEF10, ARHGEF26, ARL5A, ARPC1A, ARPC5L, ASAH2B, ASF1A, ASPM, ATIC, ATP2B1, AURKA, AURKB, B3GNT5, BCL2A1, BDKRB2, BEX4, BLOC1S4, BRD10, BRINP1, BTBD9, BTG3, BUD31, C11orf58, C12orf57, C18orf32, C1QBP, C1orf53, CA13, CACYBP, CADPS2, CAMK4, CASP3, CASP4, CBLB, CCDC200, CCDC68, CCL7, CCNB2, CCNJ, CCP110, CD274, CD2AP, CDC45, CDCA2, CDCA3, CDK17, CDYL, CEBPG, CENPN, CENPV, CEP170, CEP290, CEP55, CFAP298, CHIC2, CHMP1B, CHST11, CKAP2, CKLF-CMTM1, CLEC2B, CMAS, CMC2, CNBD1, CNIH1, CNIH2, CNIH3, CNOT10, COL24A1, CREM, CSNK1A1, CTHRC1, CTSS, CUL1, CUL3, CYFIP2, CYP51A1, DDHD1, DDX21, DEPDC1, DGKE, DHX36, DIS3, DMC1, DNM1, DPM1, DTNB, DUSP5, DUSP6, DYRK3, E2F7, E2F8, EFNB3, EID2, EIF5, ELOVL6, EMD, ENOPH1, ESM1, ETNK1, EXO1, EZH2, FABP5, FAIM2, FAM217B, FBXO11, FBXO5, FBXW10B, FGF5, FIBIN, FIGNL1, FKBP1A, FLVCR1, FNDC3A, FZD8, GCHFR, GCSH, GDPD1, GEM, GEMIN6, GFM1, GGCT, GJB3, GLRX2, GMPS, GNG11, GNG5, GOLGA7, GON7, GPR183, GPR3, GPR75, GTPBP10, H2AC12, H2AC16, H2AC17, H2AC18, H2AC20, H2AC21, H2AX, H2AZ1, H2BC3, H3-3A, H3C15, H3C3, H4C1, H4C11, H4C12, H4C13, H4C4, HIVEP2, HMGA1, HMGA2, HMGB2, HNRNPAB, HS3ST3A1, HS3ST3B1, HSD17B11, HSPE1, HSPH1, IFNAR2, IFNGR2, IL17RD, IL1RAP, IL33R, ILF2, IMP3, INA, INSYN2B, IPMK, ITGA2, JARID2, JMY, KARS1, KAT2A, KCMF1, KCNT2, KDM7A, KHDRBS3, KIF27, KIFC3, KLF12, KLHL15, KYNU, LAMA1, LANCL2, LAPTM4B, LCE2A, LCORL, LDHB, LGR4, LIN9, LMAN1, LMO4, LNPEP, LPAR6, LRGUK, LRIF1, LRRC17, LRRC34, LRRC37A3, LRRC49, LRRC58, LRRN3, LSM6, LYAR, MACROD1, MAD2L1, MAP3K5, MAPDA, MASTL, MCMBP, MCTS1, MDN1, MED17, METTL23, MIA2, MIMS2, MKLN1, MLLT11, MMADHC, MND1, MOXD1, MPHOSPH6, MPHOSPH9, MREG, MRPL39, MRPS15, MSANTD3, MT1A, MT1B, MT1E, MT1F, MT1G, MT1M, MT1X, MT2A, MTF2, MTFMT, MTPAP, MTRES1, MTRF1L, MYSM1, N4BP2, NAA50, NAB1, NAMPT, NANOGNB, NDUFAF2, NECTIN1, NEMP2, NET1, NETO2, NHSL2, NIBAN1, NIFK, NOP56, NPC1, NPM3, NSA2, NSUN7, NTNG1, NUDCD2, NUF2, NUP155, OGFRL1, OSBPL6, OTUD3, PA2G4, PACRG, PAIP2, PANK2, PCNA, PCSK5, PDCD10, PDCD2, PDCD5, PDE3B, PDE4D, PDGFRA, PDGFRL, PFDN2, PHC2, PID1, PITPNC1, PLAU, PLEKHA5, PLXNA2, PMAIP1, PMEPA1, PNP, PNRC2, POC1B, POLB, POLR1F, POLR2B, POMP, PPP3CA, PPP3R1, PPWD1, PRDM1, PRRX1, PRXL2A, PSMA2, PSMA3, PSMA7, PSMG2, PTBP3, PTEN, PTER, PTPN12, PTPRG, PTRH2, PTTG1, PUM3, PUS3, PXK, QKI, RAB10, RAB27B, RAB5A, RAB8B, RABGAP1L, RABGGTB, RAD51B, RAD54B, RALA, RAMAC, RESF1, RFK, RFX8, RGPD5, RGS10, RGS2, RGS4, RIF1, RIN2, RMND5A, RNF112, RNF13, RNF152, RNF212B, RNF24, RNFT1, RPAP3, RPF2, RPGR, RPIA, RPS25, RPS29, RPS8, RRM1, S100A12, SARNP, SCLT1, SEC11A, SEMA4B, SETBP1, SETD9, SETX, SFT2D3, SH3KBP1, SHC3, SINHCAF, SIX4, SKIL, SLC16A6, SLC20A1, SLC22A1, SLC22A4, SLC33A1, SLC35A1, SLC44A1, SLC6A15, SLIT2, SLK, SMAD7, SMAGP, SMARCA5, SMC5, SMCHD1, SMIM13, SMIM20, SMU1, SNRPG, SNW1, SNX5, SOBP, SPDL1, SPRY2, SPRY4, ST3GAL1, STK26, STRADB, STRAP, SUZ12, TAF1A, TAF9B, TBX3, TENT2, TENT4B, TEX9, TFB2M, THBD, TIMM9, TIPIN, TLE3, TMED5, TMEM200B, TMF1, TNFAIP6, TNRC6A, TOP1, TOPBP1, TPBG, TRAPPC8, TRIB1, TRIM35, TRPS1, TSC22D4, TSKU, TSPAN5, TTC32, TTC39B, TTC8, TUBD1, U2AF1, UAP1, UBE2D2, UBE2T, UBN2, UBXN8, UPF2, USP16, USP3, USP42, UTP6, VEGFA, VRK2, WDR74, WNT5A, YAE1, YEATS4, YES1, ZBTB14, ZBTB20, ZC3H12C, ZCCHC17, ZCCHC2, ZDHHC18, ZFP69B, ZNF121, ZNF248, ZNF322, ZNF483, ZNF502, ZNF507, ZNF627, ZNF660, ZNF800, ZNF841, ZSWIM6

Column: 41467_2024_45308_MOESM6_ESM.xlsx-Table_3_ARCHS4_Tissues_shANKRD1-Genes
Genes (28): ARL4D, B4GALT2, BEX1, CALCOCO1, CDKN1A, CSF1, DAZAP2, DSP, FBN2, FKBP10, FTO, HSPB7, JAG1, KCNK6, MCFD2, MYO1E, NBPF8, OXTR, PHLDB1, PIGS, PLPPR4, PRPS1, SLC35B2, SLC36A1, SORT1, TAGLN, TINAGL1, WDR47

Column: 41467_2024_45308_MOESM6_ESM.xlsx-Table_3_ARCHS4_Tissues_shANKRD1-Unnamed_9
Genes (49): ACTA2, ANAPC15, ARL4D, ARSA, B4GALT2, BEX1, CALCOCO1, CAMK2D, CD151, CDKN1A, CEMIP, CITED2, CLIC3, COMT, CSF1, DAZAP2, DEPTOR, DIXDC1, FBN2, FKBP10, FKBP2, FMN1, GALNT7, HEG1, JPH2, KCNK6, LBH, LMAN2L, MCFD2, NDFIP2, NDST1, OR5K2, OXTR, PHLDB1, PHTF2, PLPPR2, PLPPR4, PVR, RNF11, SLC25A3, SMYD5, STXBP1, TAGLN, TAT, TGFB1I1, TINAGL1, TMEM150A, TRPC6, WDR47

Column: 41467_2024_45308_MOESM6_ESM.xlsx-Table_3_ARCHS4_Tissues_shANKRD1-Unnamed_10
Genes (42): ACTB, AHNAK, ANAPC15, B4GALT2, BEX1, BMPER, CALCOCO1, CDKN1A, CITED2, CLIC3, CSF1, CTNND1, CTSZ, DEPTOR, EFEMP1, FHL1, FKBP10, FMN1, HIBADH, HSPB1, KANK1, MOSPD3, MYLK, OR5K2, PHLDB1, PHTF2, PIK3IP1, PLPPR2, PLPPR4, PVR, RWDD2B, SDC3, SEMA3C, SLC25A3, SMYD5, TAT, TGFB1I1, TINAGL1, TMEM263, TMTC1, TRAM2, WDR47

Column: 41467_2024_45308_MOESM6_ESM.xlsx-Table_3_ARCHS4_Tissues_shANKRD1-Unnamed_11
Genes (51): ACTG1, AHNAK, ARHGAP1, ARL4D, ATP10A, BEX1, BMPER, CAMK2D, CLIC3, COMT, CSF1, CTNND1, CTSZ, DCAF6, DEPTOR, DIPK1A, DIXDC1, EFEMP1, EPDR1, FMN1, GADD45B, HSD17B6, HSPB7, KCNE4, LMAN2L, LMO7, MAGED1, MCFD2, MGAT5, MYLK, NDST1, OXTR, PLPPR4, PODN, PRPS1, PRR5L, PVR, RRBP1, SDC3, SEMA3C, SETD7, SLC35B2, SMYD5, STING1, STXBP1, TAT, TGFB1I1, TINAGL1, TMEM263, WDR47, ZDHHC3

Column: 41467_2024_45308_MOESM6_ESM.xlsx-Table_3_ARCHS4_Tissues_shANKRD1-Unnamed_12
Genes (56): ACTB, ADAMTS5, AHNAK, ATP10A, BEX1, BST1, CD99L2, CITED2, CLIC3, CNN1, COMT, CSF1, CTNND1, CTSZ, CYB561A3, DIXDC1, ECSIT, EFEMP1, FKBP10, FMN1, GYG2, HIBADH, HSD17B6, HSPB1, HSPB7, JPH2, KCNE4, LATS2, LMAN2L, MYLK, NDST1, NUCKS1, OPHN1, OR5K2, OXTR, PDE3A, PLPPR2, PODN, PRR5L, PRSS12, PVR, RUSC2, SETD7, SH3RF1, SLC44A2, SMYD5, STXBP1, TAT, TCEAL6, THBS2, TINAGL1, TMEM263, TNFAIP1, TRAM2, VAMP1, WFDC1

Column: 41467_2024_45308_MOESM6_ESM.xlsx-Table_3_ARCHS4_Tissues_shANKRD1-Unnamed_13
Genes (57): ACTG1, ADCY6, AHNAK, ARL4D, ATP10A, B3GNT2, BMPER, BPGM, CCN5, CD99L2, CDKN1A, CITED2, CLEC3B, CLIC3, COMT, CSF1, CTNND1, CTSZ, CYB561A3, DEPTOR, DIPK1A, DIXDC1, EFEMP1, FHL1, FKBP2, FMN1, FOSL2, FSTL1, HAPLN3, HSD17B6, HSPB7, IL13RA1, JPH2, MAGED1, MOSPD3, MYLK, NDST1, NPY5R, NUCKS1, OR5K2, PAPSS2, PLPPR2, PLPPR4, PRCP, PRR5L, PVR, RASGRP1, RASSF3, RHOBTB1, RUSC2, SDC3, SEMA3C, TGFB1I1, TMEM263, TMTC1, TPGS2, TUBA1A

Column: 41467_2024_45308_MOESM6_ESM.xlsx-Table_3_ARCHS4_Tissues_shANKRD1-Unnamed_14
Genes (60): ACTB, ACTG1, ADAMTS5, ADAMTSL4, ADCY6, ATP10A, BAMBI, BMPER, CCN5, CD99L2, COMT, CREB3L1, CSF1, CTNND1, CTSZ, DAB2, DEPTOR, DIPK1A, DIXDC1, ECSIT, EFEMP1, EPB41L1, FHL1, FMN1, GHR, HAPLN3, HDAC7, HSD17B6, HSPB1, HSPB7, IGFBP4, JPH2, KCNE4, MOB3A, MOSPD3, NDST1, OR5K2, PARD3B, PRCP, PSG4, PVR, RASGRP1, RBM3, RHOBTB1, RRBP1, RUSC2, SCRN1, SDC3, SEMA3C, SESN3, SETD7, SH3RF1, SLC25A3, SMG6, TCEAL6, TGFB1I1, THBS2, TMTC1, TNFAIP1, WFDC1

Column: 41467_2024_45308_MOESM6_ESM.xlsx-Table_3_ARCHS4_Tissues_shANKRD1-Unnamed_15
Genes (62): ACACA, ACTB, ADAMTS1, ADAMTS2, ADAMTS5, ADAMTSL4, ADCY6, ARL4D, ATP10A, BMPER, CAMKK2, CD151, CHD3, CLEC3B, COMT, CORO1B, CREB3L1, CTSZ, DAG1, DEPTOR, DIXDC1, EFEMP1, EPDR1, FHL1, FMN1, FSTL1, GYG2, GYS1, HAPLN3, HK1, HSD17B6, HSPB7, IRAG1, JPH2, KATNIP, LMF1, MOSPD3, MUC1, MYDGF, MYLK, MYO1E, NCS1, NDRG1, NDST1, PARD3B, PLPPR4, PRCP, PRR5L, PVR, RASGRP1, RBM3, RUSC2, SCRN1, SGSH, SH3RF1, SLC16A3, TAT, TCEAL6, TGFB1I1, TRAM2, TUBA1A, UGCG

Column: 41467_2024_45308_MOESM6_ESM.xlsx-Table_3_ARCHS4_Tissues_shANKRD1-Unnamed_16
Genes (61): ACACA, ACTB, ACTG1, ADAMTS1, ADAMTS5, BMPER, BPGM, BST1, CAMKK2, CCN5, CHD3, CLEC3B, CNN1, CREB3L1, CTSZ, DAG1, DEPTOR, DMD, EFEMP1, EPB41L1, FOSL2, GSG1, GYS1, HAPLN3, HSD17B6, HSPB7, IGFBP4, IL13RA1, JPH2, LBH, LMF1, MGAT5, MUC1, MYO1C, NCS1, NDST1, NIPAL3, NISCH, OPHN1, PAPSS2, PCOLCE, PLEKHO2, PRCC, PRR5L, PVR, RASGRP1, RPS6KA3, RUSC2, SESN3, SH3PXD2A, SH3RF1, SLC16A2, SLC16A3, STXBP1, TCEAL4, TCEAL6, TNFAIP1, TPGS2, TRAM2, VSTM4, WFDC1

Column: 41467_2024_45308_MOESM6_ESM.xlsx-Table_3_ARCHS4_Tissues_shANKRD1-Unnamed_17
Genes (62): ACP2, ACTG1, ADAMTS2, ADAMTS5, ADAMTS7, ADCY6, AJUBA, ANKRD1, BMPER, CCN5, CLDN11, CLEC3B, CREB3L1, CTNND1, DAG1, DEPTOR, DIPK1A, DIXDC1, EFEMP1, EPB41L1, GSG1, GYG2, GYS1, HAPLN3, HK1, HSPB1, HSPG2, IGFBP4, JPH2, KCTD11, LMF1, MYLK, NCS1, NRAS, NUCKS1, OPHN1, PARD3B, PIAS3, PIK3IP1, PKD2, PVR, RASGRP1, RASSF3, RBM3, RHOBTB1, RUSC2, SCRN1, SDC3, SESN3, SGSH, SH3D19, SH3PXD2A, SH3RF1, SHISA4, TCEAL6, TMEM263, TMTC1, TRAM2, TUBA1A, UGCG, VSTM4, ZBTB7B

Column: 41467_2024_45308_MOESM6_ESM.xlsx-Table_3_ARCHS4_Tissues_shANKRD1-Unnamed_18
Genes (64): ACTG1, ADAMTS1, ADAMTS2, ADAMTS5, ADAMTSL4, ADCY6, ALPK2, ARL4C, BMPER, BST1, CALD1, CCDC92, CHST12, CORO1B, CREB3L1, DAAM2, DRD1, ECSIT, EFEMP1, EPB41L1, FRMD6, FSTL1, GHR, GSDME, GSG1, GYG2, GYS1, HAPLN3, HSPB7, IGFBP4, JPH2, LBH, LMO7, MAP1A, MFAP3L, MGAT5, MYDGF, MYLK, MYO1D, NDST1, OPHN1, PALMD, PRCP, RASGRP1, RASSF3, RBM3, RUSC2, SCRN1, SDC3, SH3PXD2A, SH3RF1, SLC16A2, SLC16A3, SLC2A10, SLC36A1, SMPD1, TCEAL6, TOM1L2, TRAM2, TSPAN18, TSPAN31, UGP2, VSTM4, WNT5A

Column: 41467_2024_45308_MOESM6_ESM.xlsx-Table_3_ARCHS4_Tissues_shANKRD1-Unnamed_19
Genes (67): ADAMTS1, ADAMTS2, ADAMTS5, ADAMTS7, ADAMTSL4, ADH5, ALDH1B1, ANKRD1, APBB1, ARNT2, BMPER, CALD1, CCN5, CHST12, CLEC3B, CNN1, CORO1B, CREB3L1, DAAM2, DAG1, DCAF6, DEPTOR, DIXDC1, DRD1, DSP, EFEMP1, EPB41L1, GSG1, GSN, GYS1, IGFBP4, IL13RA1, JPH2, LBH, LIMCH1, LMCD1, LMF1, LMO7, MAFK, MFAP3L, MGAT5, MUC1, MYDGF, MYL6, NCS1, NRAS, NUCKS1, PCOLCE, PDE3A, PVR, RASSF3, RHOBTB1, RPS6KA3, RUSC2, SGSH, SH3D19, SHISA4, SLC16A2, SLC16A3, SMPD1, STC2, TCEAL3, TUBA1A, VAMP1, VSTM4, WNT5A, YPEL3

Column: 41467_2024_45308_MOESM6_ESM.xlsx-Table_3_ARCHS4_Tissues_shANKRD1-Unnamed_20
Genes (63): ACTG1, ADAMTS1, ADAMTS2, ADAMTS7, ADCY6, APMAP, ARHGEF17, ARNT2, B3GNT2, BMPER, CALD1, CCDC92, CCN5, CYB5R1, DAG1, DEPTOR, DSP, EFEMP1, EPB41L1, EPDR1, GHR, GPC1, GSG1, GYG2, HDAC7, HSPG2, IGFBP4, IL13RA1, JPH2, KIF1C, LBH, LDLRAP1, LMO7, MFAP3L, MUC1, MXRA8, MYADM, NCS1, NDST1, NPTN, OPHN1, PCOLCE, PGK1, PIK3IP1, PIP5K1A, RBM3, RUSC2, SCRN1, SGSH, SH3D19, SH3PXD2A, SHISA4, SLC16A2, SMPD1, STC2, TCEAL6, TRPC6, VSTM4, WFDC1, WNT5A, ZBTB7B, ZDHHC3, ZNF512

Column: 41467_2024_45308_MOESM6_ESM.xlsx-Table_3_ARCHS4_Tissues_shANKRD1-Unnamed_21
Genes (63): ADAMTS1, ADAMTS2, ADAMTS5, ADAMTS7, ADAMTSL4, ALPK2, ANKRD1, APBB1, ARNT2, BMPER, CAPN1, CHST12, DAAM2, DAG1, DEPTOR, DMD, EFEMP1, EPB41L1, EPDR1, GADD45B, GHR, GPC1, GSG1, HMG20B, HSP90B1, HSPG2, IGFBP4, IRAG1, JPH2, LBH, LIMCH1, LMF1, LMO7, MYADM, MYDGF, NCS1, NDST1, NPY5R, OPN3, PALMD, PCDHGC3, PCOLCE, PGK1, PIAS3, POLH, PPP2R1A, RASSF3, RUSC2, SH3PXD2A, SHISA4, SLC16A2, SLC16A3, SLC2A10, SRR, STC2, TBC1D8B, TCEAL6, TOM1L2, TRPC6, TUBA1A, VAMP1, VSTM4, ZBTB7B

Column: 41467_2024_45308_MOESM6_ESM.xlsx-Table_3_ARCHS4_Tissues_shANKRD1-Unnamed_22
Genes (62): ACP2, ADAMTS1, ADAMTS5, ADAMTS7, ADAMTSL4, ANKRD1, APBB1, ARMCX2, BAMBI, BMPER, BPGM, CAPN1, CCDC92, CREB3L1, CYB5R3, DAG1, DEPTOR, DRD1, EFEMP1, EPDR1, GADD45B, GPC1, GSDME, GYG2, HEG1, HSPG2, IGFBP4, IL13RA1, IRAG1, JPH2, LIMCH1, LMCD1, LMO7, LRRFIP1, MFAP3L, MYDGF, NCS1, NDFIP2, NDST1, PCOLCE, PGK1, PTGIS, RASSF3, ROR1, RUSC2, SCRN1, SESN3, SGSH, SH3D19, SHISA4, SLC16A3, SMPD1, SORBS2, SPOCD1, STC2, STK38, TAX1BP3, TMED4, TSPAN4, TUBA1A, TXNDC5, WNT5A

Column: 41467_2024_45308_MOESM6_ESM.xlsx-Table_3_ARCHS4_Tissues_shANKRD1-Unnamed_23
Genes (61): ACP2, ACTN4, ADAMTS1, ADAMTS2, ADAMTS5, ADAMTS7, ADAMTSL4, APBB1, ARHGEF17, CAMTA2, CCDC92, CPA4, CREB3L1, DAAM2, DEPTOR, DRAM2, DSP, DYNC1LI2, EFEMP1, EPDR1, FKBP9, FRMD6, GAS6, GPC1, GYS1, HMG20B, HSPG2, IGFBP4, IL13RA1, JPH2, LBH, LIMCH1, LMO7, LRRFIP1, MAFK, MFAP3L, NCS1, NPY5R, OPHN1, OPN3, PCOLCE, PPT1, RUSC2, SERPINH1, SESN3, SH3D19, SH3PXD2A, SHISA4, SLC16A3, SNX7, SORBS2, SORT1, SPOCD1, STC2, STING1, STX4, TCEAL4, TM4SF20, VAMP1, VSTM4, WNT5A

Column: 41467_2024_45308_MOESM6_ESM.xlsx-Table_3_ARCHS4_Tissues_shANKRD1-Unnamed_24
Genes (63): ACP2, ACTN4, ADAMTS1, ADAMTS2, ADAMTSL4, ANKRD1, ANKRD13A, ANXA6, AP2M1, BMPER, CAMTA2, CLEC3B, DAAM2, DAG1, DCAKD, DRAM2, DRD1, DSP, EFEMP1, EPB41L1, EPDR1, FXYD5, GADD45B, GSG1, GSTM2, GYG2, HSPG2, IGFBP4, IL13RA1, IRAG1, JPH2, LDLRAP1, LIMCH1, LMO7, LRRFIP1, MXRA8, MYL6, NCS1, NLGN4Y, NPTN, OPHN1, PALMD, PARD3B, PCOLCE, PLEKHO2, PPIC, PRSS12, PTGIS, RASSF3, RUSC2, SH3D19, SH3PXD2A, SHISA4, SLC16A2, SLC16A3, SNRPN, SNX7, SPOCD1, TOX, TRPC6, TWSG1, WNT5A, ZBTB7B

Column: 41467_2024_45308_MOESM6_ESM.xlsx-Table_3_ARCHS4_Tissues_shANKRD1-Unnamed_25
Genes (65): ACP2, ACTA2, ADAMTS1, ADAMTS2, ADAMTS7, ANXA6, APBB1, ARB2A, ARMCX2, BMPER, BPGM, CCDC92, CD99, CYB561A3, DAG1, DEPTOR, DHRS3, DMD, DRD1, DSP, EFEMP1, EPB41L1, EPDR1, GYG2, HSPG2, IGFBP4, IL13RA1, KCTD9, LIMCH1, LIMS2, LMCD1, LMO7, LRRFIP1, MFAP3L, MXRA8, NCS1, NFASC, NLGN4Y, NPY5R, PCOLCE, PGK1, PLEKHO2, PPP2R1A, PRSS12, PTGIS, ROR1, RUSC2, SH3D19, SHISA4, SLC16A2, SLC16A3, SLC2A10, SORBS2, SPOCD1, STC2, STK38, TBC1D8B, TMED4, TMTC1, TOM1L2, TPD52L1, TRAPPC1, TRPC6, TWSG1, ZBTB7B

Column: 41467_2024_45308_MOESM6_ESM.xlsx-Table_3_ARCHS4_Tissues_shANKRD1-Unnamed_26
Genes (64): ADAMTS1, ADAMTS7, ADAMTSL4, ANKRD1, ANXA6, APBB1, ARHGEF17, ARHGEF6, ARMCX2, ARNT2, CALD1, CCDC92, CERCAM, CLCC1, CREB3L1, DAAM2, DAG1, DCAKD, DRD1, EFEMP1, EPDR1, FKBP9, FOSL2, FRMD6, FXYD5, GAS6, GPC1, GSG1, GYG2, HSPG2, IGFBP4, JAG1, KCTD9, KLHL20, LMCD1, LMO7, LRP10, MFAP3L, MR1, NDFIP2, NDRG1, PARD3B, PCOLCE, PIAS3, PLCB4, PLXNA3, PRSS12, PTGIS, RUSC2, SH3D19, SLC16A3, SLC2A10, SLC36A1, SNX7, SORBS2, SPOCD1, STC2, TBC1D8B, TMEM150A, TRAPPC1, TRPC6, TTPAL, TWSG1, ZBTB7B

Column: 41467_2024_45308_MOESM6_ESM.xlsx-Table_3_ARCHS4_Tissues_shANKRD1-Unnamed_27
Genes (65): ACTA2, ADAMTS1, ADAMTS7, ADAMTSL4, ALPK2, APBB1, ARHGEF17, ARL4C, ARL4D, ARMCX2, ARNT2, BMPER, CCDC92, CNN1, CREB3L1, DAAM2, DAG1, DSP, FLNA, FRMD6, GADD45B, GSG1, GSN, HEG1, HMG20B, HSPG2, IDH2, IGFBP4, IL13RA1, LBH, LIMCH1, MAMLD1, MAP1A, MFAP3L, MR1, MXRA8, MYO1D, NCS1, NFASC, NLGN4Y, PABPC1, PARD3B, PCOLCE, PGK1, PSG5, PTGIS, ROR1, RUSC2, SERPINH1, SH3D19, SHISA4, SLC16A3, SLC2A10, SLC36A1, SPOCD1, SUMF1, TCAF1, TMEM214, TOM1L2, TPD52L1, TRAPPC1, TSPAN18, TXNDC5, WNT5A, YPEL3

Column: 41467_2024_45308_MOESM6_ESM.xlsx-Table_3_ARCHS4_Tissues_shANKRD1-Unnamed_28
Genes (69): ACTN4, ADAMTS1, ADAMTSL4, AJUBA, ANKRD1, APBB1, ARF6, ARHGEF17, ARL4C, ARL4D, ARMCX2, ARNT2, BMPER, CDH11, CREB3L1, CYB561A3, DAAM2, DAG1, DMD, DSP, EPB41L1, EPN2, FKBP9, FRMD6, GADD45B, HEG1, HSPG2, IDH2, IGFBP4, IL13RA1, JAG1, KCTD9, KIF1C, LATS2, LMCD1, LMO7, LRRFIP1, MAP1A, MFAP3L, MXRA8, MYO1B, NCS1, NFASC, NLGN4Y, NME4, NPY5R, NT5DC3, PCOLCE, PDK1, PIK3IP1, PLA2G15, PLXNA3, PSG4, PSG5, SH3D19, SLC16A2, SLC2A10, SLC36A1, SPOCD1, SUMF2, TOM1L2, TRAPPC1, TRPC6, TSPAN4, TWSG1, TXNDC5, WNT2, WNT5A, YPEL3

Column: 41467_2024_45308_MOESM6_ESM.xlsx-Table_3_ARCHS4_Tissues_shANKRD1-Unnamed_29
Genes (64): ACP2, ACTA2, ADAMTS7, ADAMTSL4, ALPK2, ANKRD1, ARHGEF17, ARL4D, ARMCX2, ARNT2, ARSA, BST1, CALD1, CLDN11, DAAM2, DBNL, DCAKD, DMD, DMPK, DRD1, EPDR1, FRMD6, GYG2, HEG1, HSPG2, IGFBP4, IL13RA1, ITGA8, KCTD9, LAYN, LIMCH1, LMO7, MAP1A, MFAP3L, MXRA8, NECAP1, NLGN4Y, NNT, NPY5R, PDK1, PLCB4, PODN, PPIC, PSG4, PSG5, PTGIS, ROR1, SFT2D2, SH3D19, SHISA4, SLC16A2, SLC2A10, SNX7, SORBS2, SPOCD1, STING1, TOM1L2, TRPC6, TSPAN4, VAMP1, VCL, VSTM4, WNT5A, ZBTB7B

Column: 41467_2024_45308_MOESM6_ESM.xlsx-Table_3_ARCHS4_Tissues_shANKRD1-Unnamed_30
Genes (60): AJUBA, AMACR, ANXA6, APBB1, ARF6, ARHGEF17, ARL4C, ARMCX2, ARNT2, BPGM, CD151, CDH11, CLDN11, DAB2, DAG1, DHRS3, DRD1, DSP, EPDR1, FKBP9, FRMD6, FXYD5, GSN, GSTM2, GYG2, HEG1, HSPG2, IDH2, IGFBP4, IL13RA1, ITGA8, JAG1, LDLRAP1, LIMCH1, LMCD1, LMO7, MAP1A, MXRA8, MYADM, MYO1E, NPY5R, PALLD, PIP5K1A, PPIC, PRSS12, PSG4, PSG5, RAD23A, ROR1, SERPINH1, SFT2D2, SH3D19, SHISA4, SMDT1, SPOCD1, SUMF2, TMEM150A, TWSG1, WNT5A, ZKSCAN1

Column: 41467_2024_45308_MOESM6_ESM.xlsx-Table_3_ARCHS4_Tissues_shANKRD1-Unnamed_31
Genes (65): ACTC1, ADAMTS7, ALPK2, ANKRD1, ARHGEF17, ARHGEF6, ARMCX2, ARSA, BAMBI, CDH11, CDIPT, DMPK, DSP, EPDR1, FBN2, FKBP9, FRMD6, GADD45B, GYG2, HSPG2, IL13RA1, IRAG1, ITGA8, KCTD11, KIF1C, LATS2, LIMCH1, LMO7, MAP1A, MOB3A, MXRA8, MYL6, MYO1D, NDFIP2, NLGN4Y, NME4, PARD3B, PCDHGC3, PCOLCE, PDE3A, PDK1, PIAS3, PLCB4, PPIC, PRSS12, PSG4, PSG5, ROR1, SH3D19, SHISA4, SLC16A2, SLC2A10, SLC36A1, SNX7, SPOCD1, STING1, SYNC, TAX1BP3, TMEM150A, TMTC1, TOX, TRPC6, TSPAN4, TWSG1, WNT5A

Column: 41467_2024_45308_MOESM6_ESM.xlsx-Table_3_ARCHS4_Tissues_shANKRD1-Unnamed_32
Genes (64): AAGAB, ACTN4, ADAMTS7, AJUBA, ALPK2, ARHGEF17, ARL4D, BST1, CD99L2, CDH11, CEMIP, CERCAM, CLDN11, DAAM2, DRD1, DSP, EPDR1, EPN2, FAM171B, FBN2, FRMD6, FTO, GADD45B, GALNT7, GAS6, GNAS, HCN1, HEG1, HSPG2, IGFBP4, JAG1, KCTD11, KIF1C, LAYN, LIMCH1, LIMS2, LMO7, MAFK, MAP1A, MXRA8, NFASC, NLGN4Y, NPY5R, PARD3B, PCDHGC3, PCOLCE, PELP1, PKP4, PLXNA3, PMP22, PRSS12, PSG4, PSG5, SH3D19, SHISA4, SLC16A3, SLC2A10, SMDT1, SPOCD1, STING1, TMEM150A, TMEM98, TRPC6, VSTM4

Column: 41467_2024_45308_MOESM6_ESM.xlsx-Table_3_ARCHS4_Tissues_shANKRD1-Unnamed_33
Genes (63): ACTA2, ADAMTS7, ALPK2, ANAPC15, ARHGEF17, ARHGEF6, ARL4C, ARMCX2, ARMCX3, ARNT2, ARSA, B3GNT2, CEMIP, CERCAM, DAAM2, DHRS3, DMPK, DSP, EPDR1, FGFR2, FKBP9, FRMD6, GADD45B, GAS6, GLMP, HEG1, HSPG2, IGFBP4, KCTD11, KDM4A, LMO7, MAMLD1, MAP1A, MMP19, MXRA8, NDRG1, NPY5R, PALLD, PARD3B, PCDHGC3, PCOLCE, PDK1, PLBD2, PLCB4, PPIC, PPT1, PRSS12, PSG4, PSG5, PTGIS, RAB11B, ROR1, SH3D19, SHISA4, SLC16A2, SLC2A10, SORBS2, TBC1D8B, TMTC1, TOM1L2, TRPC6, VCL, ZBTB7B

Column: 41467_2024_45308_MOESM6_ESM.xlsx-Table_3_ARCHS4_Tissues_shANKRD1-Unnamed_34
Genes (62): AGO1, AJUBA, ALPK2, AMACR, ARHGEF17, ARL4D, ARNT2, BEX1, CDC42EP3, CEMIP, CERCAM, COL1A1, CRIM1, CYB561A3, DAAM2, DDAH1, DSP, EPDR1, FRMD6, GLMP, GSDME, GYG2, HCN1, HSPG2, IGFBP4, LATS2, LMCD1, MAP1A, MOB3A, MSRB3, MXRA8, MYL6, NBPF8, NDFIP2, NPY5R, PABPC1, PARD3B, PCDHGC3, PCOLCE, PIK3IP1, PLA2G15, PLEKHO2, PPIC, PPT1, PSG4, RHOBTB1, ROR1, SFT2D2, SHISA4, SLC2A10, SNRPN, SORBS2, SPOCD1, SYNC, TAX1BP3, TBC1D8B, TMTC1, TOM1L2, TOX, TRPC6, VCL, WNT2

Column: 41467_2024_45308_MOESM6_ESM.xlsx-Table_3_ARCHS4_Tissues_shANKRD1-Unnamed_35
Genes (58): ACTA2, AJUBA, ARHGEF17, ARL4C, ARL4D, BPGM, CCDC92, CERCAM, CNN1, CYB561A3, CYB5R3, DAAM2, DNASE2, FBN2, FKBP9, FOSL2, FRMD6, FXYD5, GAS6, HCN1, HEG1, HSPG2, IGFBP4, JAG1, KCNE4, KCTD11, KCTD9, LIMCH1, MAMLD1, MAP1A, MXRA8, NFASC, NPY5R, PARD3B, PCDHGC3, PCOLCE, PFKL, PPIC, PRSS12, PSG4, PTGIS, RHOBTB1, ROR1, SGTB, SH3D19, SHISA4, SLC2A10, SMDT1, SORBS2, SRPK2, TAGLN, TCAF1, TMTC1, TOM1L2, TSPAN18, USP40, VAMP1, WNT5A

Column: 41467_2024_45308_MOESM6_ESM.xlsx-Table_3_ARCHS4_Tissues_shANKRD1-Unnamed_36
Genes (59): ACTA2, ALPK2, ARHGEF17, ARNT2, BPGM, CALD1, CD151, CD99L2, CEMIP, CERCAM, CLDN11, DBN1, DDAH1, DHRS3, EPB41L1, EPDR1, FBN2, FGFR2, FKBP9, FRMD6, GADD45B, HEG1, HSPG2, IGFBP4, JAG1, KCTD9, LEP, LIMCH1, LMCD1, LMO7, MAGED1, MAP1A, MXRA8, MYADM, NFASC, NME4, NPY5R, PABPC1, PALLD, PARD3B, PDE3A, PLCB4, PLEKHO2, PPT1, PRSS12, RDH5, ROR1, SEMA3C, SHISA4, SIDT2, SMDT1, SORBS2, SPOCD1, TMEM150A, TMEM214, TMEM98, TPD52L1, TWSG1, VCL

Column: 41467_2024_45308_MOESM6_ESM.xlsx-Table_3_ARCHS4_Tissues_shANKRD1-Unnamed_37
Genes (56): ACTA2, ACTN4, ADAMTS7, AJUBA, ALPK2, ARHGEF17, ARHGEF6, ARL4C, ARL4D, ARMCX2, CALD1, CD151, CDH11, CEMIP, CERCAM, DAAM2, EPDR1, FBN2, FRMD6, GAS6, GLB1, HEG1, HSPG2, KCTD11, LAYN, LIMCH1, MOSPD3, MXRA8, MYADM, MYO1E, NDRG1, NFASC, PARD3B, PCOLCE, PIK3IP1, PKP4, PLCB4, PPIC, PRR5L, PRSS12, PSG4, ROR1, RWDD2B, SDC3, SFT2D2, SHISA4, SLC2A10, SNX17, SORT1, SPOCD1, STC2, STXBP1, TCAF1, TCTA, TOM1L2, WNT5A

Column: 41467_2024_45308_MOESM6_ESM.xlsx-Table_3_ARCHS4_Tissues_shANKRD1-Unnamed_38
Genes (57): AAGAB, ACTN4, AHNAK, AJUBA, AMACR, ANAPC15, ARF6, ARHGEF17, ARL4D, ARMCX2, BAMBI, BST1, CEMIP, CERCAM, CLDN11, COL1A1, DAAM2, DAB2, DYNC1LI2, FBN2, FKBP9, FOSL2, FRMD6, FTO, FXYD5, GNAS, HSPG2, ITGA8, KCTD11, LMO7, MSRB3, NDRG1, NFASC, NPY5R, PALLD, PARD3B, PCDHGC3, PIK3IP1, PLBD2, PLCB4, PSG4, RHOBTB1, ROR1, RRBP1, SDC3, SERPINH1, SH3D19, SHISA4, SMYD5, SORBS2, SORT1, SPOCD1, STC2, TAX1BP3, TOX, TPD52L1, UGCG

Column: 41467_2024_45308_MOESM6_ESM.xlsx-Table_3_ARCHS4_Tissues_shANKRD1-Unnamed_39
Genes (59): AJUBA, ARHGEF6, ARMCX2, ARMCX3, B3GNT2, CDH11, CEMIP, CNN1, COL1A1, CRELD2, CYB5R1, DAAM2, DAB2, DCAKD, DHRS3, DYNC1LI2, EPDR1, EPN2, FAM171B, FKBP2, FKBP9, FRMD6, FXYD5, HSPG2, JMJD8, KCNE4, KCTD11, KCTD9, LIMCH1, LMO7, MAP1A, MXRA8, MYL6, MYO1D, NDRG1, PABPC1, PALLD, PALMD, PAPSS2, PARD3B, PCOLCE, PKP4, PLCB4, PMP22, PPIC, PRSS12, PSG5, ROR1, SEMA3C, SERPINH1, SHISA4, SPOCD1, TAGLN, TMTC1, TRPC6, TSPAN18, TSPAN4, VAMP1, VCL

Column: 41467_2024_45308_MOESM6_ESM.xlsx-Table_3_ARCHS4_Tissues_shANKRD1-Unnamed_40
Genes (54): ACTA2, AJUBA, ALPK2, ARL4D, ARMCX2, BAMBI, BEX1, CALD1, CD151, CDH11, CHST12, CLDN11, CNN1, DAAM2, EHD2, EPDR1, FBN2, FKBP9, FRMD6, FXYD5, GAS6, HSPG2, ITGA8, KCTD11, LATS2, LMO7, MAGED1, MAP1A, MAVS, MMP19, MUC1, MYO1B, NPY5R, PALLD, PAPSS2, PARD3B, PCDHGC3, PCOLCE, PPIC, PSG4, RHOBTB1, ROR1, RWDD2B, SFT2D2, SNX7, SPOCD1, STC2, TMTC1, TOX, TSPAN18, TSPAN4, TWSG1, USP40, VAMP1

Column: 41467_2024_45308_MOESM6_ESM.xlsx-Table_3_ARCHS4_Tissues_shANKRD1-Unnamed_41
Genes (59): ACTA2, ADCY6, AHNAK, AJUBA, ALPK2, ARF6, ARMCX2, CALD1, CAMK2D, CDH11, CEMIP, CERCAM, COPG1, DAAM2, DAB2, DDAH1, DRD1, FBN2, FGFR2, FRMD6, HSPG2, IGFBP4, ITGA8, JAG1, KCTD11, KCTD9, LATS2, LIMS2, LMO7, MAP1A, MXRA8, MYO1B, MYO1E, NFASC, NT5DC3, PABPC1, PALLD, PALMD, PCOLCE, PDE3A, PDE4DIP, PKP4, PLEKHO2, PLPPR4, PMP22, PSG4, RAD23A, SERPINH1, SMDT1, SORBS2, STC2, TAX1BP3, THBS2, TMEM98, TMTC1, TOM1L2, TWSG1, UGCG, WNT2

Column: 41467_2024_45308_MOESM6_ESM.xlsx-Table_3_ARCHS4_Tissues_shANKRD1-Unnamed_42
Genes (57): ACTC1, ACTN4, AHNAK, AJUBA, AMACR, ARHGEF6, ARMCX2, BEX1, CALD1, CD151, CD99L2, CDH11, CEMIP, CORO1B, CPA4, DAAM2, DDAH1, DMD, DMPK, EPB41L1, ESYT1, FRMD6, FSTL1, GAS6, HSPG2, IRAG1, ITGA8, KCTD11, KXD1, LIMCH1, LMO7, MAP1A, MAP4, MMP19, MXRA8, MYO1C, PARD3B, PDE3A, PLBD2, PLCB4, PMP22, PPIC, PSG5, RHOBTB1, SDC3, SEMA3C, SERPINH1, SORBS2, TOM1L2, TPD52L1, TSPAN4, UGCG, USP40, VAMP1, VCL, YPEL3, ZBTB7B

Column: 41467_2024_45308_MOESM6_ESM.xlsx-Table_3_ARCHS4_Tissues_shANKRD1-Unnamed_43
Genes (55): ACTA2, ADCY6, AJUBA, ALPK2, ARHGEF17, ARHGEF6, ARL4D, B3GNT2, BAMBI, CALD1, CD151, CERCAM, CNN1, COL1A1, CYB5R1, DAAM2, DBN1, DDAH1, FBN2, FKBP9, FRMD6, HSPG2, IRAG1, ITGA8, KCNE4, KCTD11, LATS2, LZTR1, MAGED1, MAP1A, MXRA8, PARD3B, PIP5K1A, PKP4, PLBD2, PPIC, PRR5L, PRSS12, PSG4, RHOBTB1, ROR1, SEMA3C, SNX7, STC2, THBS2, TMEM98, TOM1L2, TPD52L1, TSPAN4, VAMP1, VAT1, VCL, WNT2, ZKSCAN1, ZNF106

Column: 41467_2024_45308_MOESM6_ESM.xlsx-Table_3_ARCHS4_Tissues_shANKRD1-Unnamed_44
Genes (47): AHNAK, ALPK2, ARL4D, CALD1, CALM3, CAMTA2, CD99L2, CDH11, CEMIP, CERCAM, CLEC3B, CORIN, DDAH1, EHD2, EPB41L1, EPN2, FAM171B, FBN2, GAS6, HCN1, IRAG1, JAG1, MAFK, MAGED1, MAP1A, MMP19, MUC1, MXRA8, NDRG1, NFASC, PALLD, PARD3B, PDE3A, PLCB4, PNPLA2, PPIC, PRSS12, RDH5, SDC3, SERPINH1, SHISA4, STC2, TAX1BP3, TMEM214, TMTC1, VCL, ZBTB7B

Column: 41467_2024_45308_MOESM6_ESM.xlsx-Table_3_ARCHS4_Tissues_shANKRD1-Unnamed_45
Genes (56): ACTA2, AGO1, AHNAK, AJUBA, ARMCX2, B4GALT2, BAMBI, CALD1, CD151, CDH11, CEMIP, CRIM1, CYB5R1, DAAM2, DBN1, DDAH1, DMPK, DNASE2, EPB41L1, EPDR1, EPN2, FBN2, FGFR2, FKBP9, FSTL1, GAS6, GPC1, IRAG1, KANK1, KCTD11, MAMLD1, MAP1A, MMP19, MUC1, PDE3A, PKP4, PLEKHO2, PLXNA3, PPIC, ROR1, SDC3, SEMA3C, SERPINH1, SNX7, STC2, STXBP1, TAGLN, THBS2, TMEM214, TMEM98, TMTC1, TOM1L2, TOX, TSPAN4, USP40, WNT2

Column: 41467_2024_45308_MOESM6_ESM.xlsx-Table_3_ARCHS4_Tissues_shANKRD1-Unnamed_46
Genes (54): ACOX1, ADCY6, AHNAK, AJUBA, ARL4D, CALM3, CD151, CDC42EP3, CDH11, CEMIP, CLDN11, CNN1, COL1A1, CPA4, CRIM1, DAAM2, DDAH1, FAM171B, FBN2, FGFR2, FKBP10, FKBP9, FSTL1, GADD45B, GAS6, GPC1, GSDME, KCTD11, LIMS2, MAMLD1, MAP1A, MAP4, MMP19, NDRG1, OGDH, PALLD, PALMD, PAPSS2, PCOLCE, PLBD2, PLEKHO2, PMP22, PPIC, RHOBTB1, ROR1, RWDD2B, SERPINH1, SNX7, STC2, TBC1D8B, TM4SF20, TMTC1, TOM1L2, TXNDC5

Column: 41467_2024_45308_MOESM6_ESM.xlsx-Table_3_ARCHS4_Tissues_shANKRD1-Unnamed_47
Genes (53): AHNAK, ALDH3B1, ARNT2, B3GNT2, BAMBI, CALD1, CD151, CDH11, CDKN1A, CNN1, COL1A1, CPA4, CRIM1, DAAM2, DBN1, EHD2, FAM171B, FBN2, FGFR2, FKBP9, FLNA, FSTL1, GAS6, GSDME, HCN1, HSPG2, IDH2, ITGA8, KANK1, KCTD11, LATS2, LIMS2, MAFK, MAP1A, MFAP3L, MUC1, NFASC, PALLD, PAPSS2, PDE3A, PLCB4, PPIC, SEMA3C, SERPINH1, SNX7, SYNC, TAGLN, TMTC1, TSPAN31, TSPAN4, USP40, WNT2, ZBTB7B

Column: 41467_2024_45308_MOESM6_ESM.xlsx-Table_3_ARCHS4_Tissues_shANKRD1-Unnamed_48
Genes (50): ADH5, AGO1, AHNAK, AJUBA, ALPK2, ARMCX2, CALD1, CD99L2, CDH11, CEMIP, CLEC3B, CPA4, CRIM1, DAAM2, DAB2, DBN1, DDAH1, DMPK, DRD1, EHD2, EPB41L1, FKBP9, HCN1, ITGA8, LAYN, MAFK, MAMLD1, MAP1A, MFAP3L, MXRA8, NDRG1, NLGN4Y, PALLD, PALMD, PARD3B, PNPLA2, PRR5L, RHOBTB1, ROR1, SDC3, SNX7, SORBS2, STC2, TAGLN, TAX1BP3, TCAF1, TCEAL4, TINAGL1, TSPAN4, VCL

Column: 41467_2024_45308_MOESM6_ESM.xlsx-Table_3_ARCHS4_Tissues_shANKRD1-Unnamed_49
Genes (45): ADCY6, AJUBA, ATP8B2, B4GALT2, CALD1, CDH11, CERCAM, CLIC3, CNN1, DAAM2, DAB2, DBN1, FBN2, FOSL2, GAS6, GPC1, ITGA8, JAG1, KATNIP, KCTD11, LATS2, MADD, MAP1A, MXRA8, NDFIP2, P4HA1, PALLD, PDE4DIP, PLBD2, PPIC, RHOBTB1, ROR1, RRBP1, SDC3, SEMA3C, SERPINH1, STC2, TAGLN, TAX1BP3, TCEAL3, TMTC1, TXNDC5, UGCG, WNT2, ZBTB7B

Column: 41467_2024_45308_MOESM6_ESM.xlsx-Table_3_ARCHS4_Tissues_shANKRD1-Unnamed_50
Genes (43): AHNAK, BAMBI, CALD1, CDH11, CNN1, COL1A1, CRIM1, FAM171B, FBN2, FKBP10, FKBP9, FLNA, FSTL1, GALNT7, GPC1, GSDME, ITGA8, LAYN, LIMS2, MMP19, MUC1, MXRA8, MYO1D, NT5DC3, OPTN, PDE3A, PLBD2, PSG4, RHOBTB1, ROR1, SERPINH1, SNX7, SORBS2, STC2, STXBP1, TCAF1, TGFB1I1, THBS2, TMTC1, TSPAN4, TXNDC5, VCL, ZBTB7B

Column: 41467_2024_45308_MOESM6_ESM.xlsx-Table_3_ARCHS4_Tissues_shANKRD1-Unnamed_51
Genes (43): ALPK2, B4GALT2, CALD1, CEMIP, CILK1, CLEC3B, CPA4, CRIM1, CYB5R3, DMPK, EHD2, FAM171B, FGFR2, FHL1, FSTL1, GAS6, IRAG1, ITGA8, JAG1, LAYN, MMP19, NDRG1, PALLD, PALMD, PDE3A, PNPLA2, PPIC, SDC3, SEMA3C, SERPINH1, SFT2D2, SNX7, STC2, TAX1BP3, THBS2, TINAGL1, TPD52L1, TSPAN4, VAMP1, VCL, ZBTB7B, ZKSCAN1, ZNF106

Column: 41467_2024_45308_MOESM6_ESM.xlsx-Table_3_ARCHS4_Tissues_shANKRD1-Unnamed_52
Genes (40): ACO1, ADCY6, ALPK2, ATP10A, ATP8B2, BAMBI, CLIC3, CORIN, CPA4, CTSZ, DAB2, DRD1, EHD2, EPB41L1, FAM171B, FKBP10, FLNA, FOSL2, GAS6, GSN, KANK1, MUC1, MXRA8, NDRG1, NFASC, PAPSS2, PODN, PPIC, RDH5, SERPINH1, SFT2D2, SNX7, STC2, SYNC, TAGLN, TAX1BP3, TMTC1, TSPAN4, VAT1, WNT2
